Gene lists read by software from the paper's tables and supplementary files (Rummagene). Names were converted to human gene symbols, whatever the organism studied; row order is not kept.

Genes (5): AKT1, HMOX1, STAT3, JAK2, GAPDH
Column: YRER_27_2123841.nxml--Genes
Caption: determined relative to those of GAPDH (internal control). The primers used were listed in **Table 1**  The primers of cellular protective genesGAPDHReverseJAK2STAT3PI3KAKTHO-1

Paper: PMC9542435
